Paper: PMC5812041
Source: Rummagene, which extracts columns of genes from supplementary tables. Genes are given as human symbols even where the study used another organism, and not in the table's order.

Column: 12014_2018_9181_MOESM2_ESM.xlsx-Total_list-Unnamed_2
Caption: subjects, naive scrub typhus patients and treated patients, respectively (Fig. 1 and Additional file **2**)  Additional file 2: Table 1. Total list of identified proteins
Genes (156): VTN, SERPING1, PLG, SERPIND1, HLTF, SHBG, S100A8, HRG, SSPN, APOC3, DCD, AMBP, CFI, HBD, NHS, SELENOP, FN1, APOA4, IGFALS, GAS6, TTR, KRT9, PRSS3, SERPINA5, SAA2, IGLL5, VWF, CFHR1, AHCTF1, APOF, TF, C1QA, C9, APOH, AFM, APOL1, ORM1, HBA1, BTD, CPN1, APOA1, HPX, CPN2, C4B, TXNDC11, A1BG, SERPINA7, ADIPOQ, PRG4, LGALS3BP, A2M, GPLD1, LPA, LUM, C1RL, DEFA1, OXR1, C1S, ATRN, CD5L, XXYLT1, GC, FGA, GSN, C8B, HBG1, ACTB, PON1, HGFAC, JCHAIN, KRT1, PIGR, CPB2, PGLYRP2, FBLN1, APCS, KNG1, RBP4, FGB, B2M, FGG, IDH3A, PF4, APOD, F2, C1QC, NOLC1, SERPINF2, SERPINA4, SERPINA1, IGLL1, PPBP, APOE, AGT, HP, C8G, AHSG, SAA2-SAA4, CRISP3, KLKB1, C1QB, SPTLC3, CLEC3B, NR0B1, C4BPA, SERPINC1, PZP, SAA1, SHPRH, C2, FCN3, AZGP1, ECM1, SERPINA6, SOAT2, C8A, ITIH2, C5, CRP, PROS1, F5, F12, CP, CFH, C6, C7, HPR, MTCL1, PLTP, SRRM1, HBB, RANBP2, DSP, C1R, APOA2, ITIH1, KRTAP11-1, APOC1, APOM, ITGA2B, APOB, CLU, LRG1, CST3, ITIH4, ORM2, PEX1, F10, KLK15, SERPINA3, C3, FAM186A, C4A, ALDOB, ITIH3, SERPINF1
